Source: Rummagene, which extracts columns of genes from supplementary tables. Genes are given as human symbols even where the study used another organism, and not in the table's order.

Genes (24): BRAF, CRH, CRHR1, CRHR2, CYP27A1, CYP27B1, DCT, HRAS, MC1R, MITF, MLANA, PMEL, POMC, SLC45A2, SOX10, SOX18, SOX9, TRPM1, TYR, TYRP1, UCN, UCN2, UCN3, VDR
Column: de-5-239.nxml--Gene
Caption: HIF-1 and/or HIF-2 transcription factors. The results of this bioinformatics-based approach are presented in **Table 1**  Table 1. Summary of identification of putative HREs in genes regulating melanocyte and melanoma behaviorPOMCMC1RMITFSOX10SOX5 (transcript variant 1)SOX5 (transcript variant 2)SOX9SOX18EDNRB (transcript variant 1)EDNRB (transcript variant 2)TRPM1SLC45A2GPCR143BRAFHRASINK4/p16c-KitTYRTYRP1TYRP2MLANAPMELVDRCYP27B1CYP27A1CRHCRHR1CRHR2UCNUCN2UCN3

Paper: PMC3772912
